Paper: PMC11736411
Source: Rummagene, which extracts columns of genes from supplementary tables. Genes are given as human symbols even where the study used another organism, and not in the table's order.

Column: fimmu-15-1430136.nxml-Table_6-Description
Genes (44): IL17A, VSIG4, STAT4, IL21, CD44, IL13, CST7, HLA-DRA, STAT5B, CD69, KIR2DL3, IFNG, CXCR6, TIGIT, STAT1, HLA-DPA1, CCR8, CD68, CD2, HLA-DQB1, NR4A3, CTLA4, CXCR3, GZMA, GNLY, LAG3, IL10, CD79A, TNFSF10, CD3E, CXCR4, KIR3DL3, GZMB, NKG7, KIR2DL4, MS4A4A, STAT6, NR4A1, STIM1, CD8B, KIR3DL1, IRF5, STAT5A, KIR3DL2
